Paper: PMC7265322
Gene lists read by software from the paper's tables and supplementary files (Rummagene). Names were converted to human gene symbols, whatever the organism studied; row order is not kept.

Column: JCB_201906204_TableS2.xlsx-24h_and_48h-Symbol
Caption: at 24 h and 48 h after MASTL silencing, respectively (Fig. 4 A and **Table S2**)  shows the Illumina transcriptome data of MASTL-silenced cells (related to Fig. 3)  Click here for additional data file
Genes (97): ACER3, ACVR1, ADSS2, AKTIP, AP3M1, ARHGDIB, ASAP1, ATP2A2, BAG5, BCAP29, BKGD, BMPR2, BNIP2, BRMS1L, CAPZA2, CCDC50, CCP110, CDK19, CDK6, CLINT1, COPG2, COX20, CRIPT, CUL5, CWC27, CYP1B1, DAZAP2, DCP2, DENND11, DENR, DESI2, DICER1, DLST, DUSP11, E2F3, ESAM, GNG12, GTF2E2, HIGD1A, IGF2BP3, IPO5, KAT2B, KDELR1, KYNU, LEPROT, LPP, MAPK1IP1L, MAPK6, MASTL, MCUB, MRPL50, MYH10, PACSIN2, PAPPA, PEDS1, PFDN1, PHTF1, PJA2, POM121C, PRKAA1, RAB11FIP1, RAB23, RAB8B, RAC2, RAP2A, RAP2C, RDH11, RPL15, SH2B3, SLC2A3, SLC35A3, SLC35F5, SLC44A1, SNTB2, SNX17, SNX3, SRGN, SSU72, STK24, TAF7, TENT5C, TGFBR3, TMED7, TMEM154, TMEM71, TMPO, TMTC4, TPM4, TTC38, TUBB6, UBASH3B, UBE2G2, UBQLN2, VCL, WDR72, YME1L1, YOD1

Column: JCB_201906204_TableS2.xlsx-24h_only-Symbol
Genes (17): ACTR10, AURKA, BORCS7, CDKN1A, CTBP1, DCTPP1, DIP2B, DNPH1, GSKIP, HADHB, KLHL5, LBR, PHF13, RAI14, SPCS3, TPD52L2, TUBB6

Column: JCB_201906204_TableS2.xlsx-48_h_only-Symbol
Genes (117): ACTG2, ADGRL2, ADISSP, AGR2, ALDOC, ANKRD37, ANKRD46, ANLN, AOX1, ARHGEF18, ARHGEF2, ASAP1, ASAP2, ASNS, ATF4, ATP6V1D, BMI1, BTF3L4, C1QBP, C1orf53, C8orf33, CCDC92, CCN1, CCN2, CCT6A, CD68, CD82, CDR2L, CFB, CHCHD10, CKLF, CLDN1, CMTM7, CNN3, COXFA4L3, CPA4, CPEB2, CTDSPL, CTSC, CXCL8, CYTH4, DDIAS, DENND5B, DERL1, DKK1, DYNC1LI2, EEF1A1, ENPP1, FCGBP, FST, G0S2, G6PD, GFOD1, GLS, GPR68, GPX3, GPX8, H2BC12, HFE, HHIP, HLA-B, HLA-DMA, HNRNPK, HYOU1, INPP5A, ISOC1, LAMP2, LAPTM4B, LAPTM5, LFNG, LIPG, LSM7, MAOA, MARCHF4, MARCKSL1, MLLT11, MRPS12, MTIF2, NCEH1, NOX5, NUP160, OSBPL1A, PEX11B, PODXL2, PPP2R3C, PRMT1, PTPRF, PYGL, RAB3GAP1, RAB3IP, RBM18, RDH11, RIOK3, RPL22, SCG2, SCRN1, SDHC, SEH1L, SERPINB2, SERPINE1, SLC15A3, SLC39A11, SMIM14, SOCS2, SPR, SRM, SRSF6, SRSF7, ST6GAL1, STMN3, TCN1, TGFBR2, TMEM145, TOP1MT, VARS1, ZFAND1, ZMYND19
